Source: Rummagene, which extracts columns of genes from supplementary tables. Genes are given as human symbols even where the study used another organism, and not in the table's order.

Genes (55): GNG8 ADCY5 ATP5PB PRKCE GNAI3 PRKACB GRM2 ATP5F1D PRKAR2B GNB4 ADCY6 ADCY2 AK1 CALM2 PRKX VDAC3 GRM3 PRKACG GNB5 ADCY7 GNAI2 HCN3 GNG7 RAPGEF3 ADCY9 GNG12 ATP5F1C INCENP GNG11 ADCY1 ADCY4 PRKACA PRKAR2A IFT122 EDN1 ATP5F1A IQGAP1 ATP5F1B NUDT11 CMPK1 GNB3 GNG5 GNG13 GNAS WDR19 GNB1 GNAI1 GNGT1 PRKAR1B DMAC2L ADCY3 VDAC1 SLC25A4 ATP5MGL PRKAR1A
Column: aging-12-103357-s001..xlsx-工作表1-Supplementary_Table_1_The_58_most_frequently_altered_neighbor_genes_FANGs
Caption: energy metabolism, including ATP5F1A, ATP5F1B, CMPK1, GNAI1 and GNAI2, were closely associated with ADCYs (**Supplementary Table 1**)

Paper: PMC7343484
